Paper: PMC5498049
Gene lists read by software from the paper's tables and supplementary files (Rummagene). Names were converted to human gene symbols, whatever the organism studied; row order is not kept.

Column: pone.0180396.s003.docx-0-Genes
Caption: for all 66 SNPs in the genetic association study are reported in Supporting Information **S2 Table**  Results of 66 SNPs from IPA-derived candidate molecules in the genetic association analysis for oral mucositis in 885 head and neck cancer patients (186 oral mucositis cases and 699 controls).(DOCX)  Click here for additional data file
Genes (11): MAPK12, BRCA1, MAPK14, EP300, TP53, MAPK11, MAPK13, MAPK1, CDKN1A, RB1, CTNNB1
